Paper: PMC11734281
Gene lists read by software from the paper's tables and supplementary files (Rummagene). Names were converted to human gene symbols, whatever the organism studied; row order is not kept.

Column: nwae425_supplemental_file.docx-5-Gene_nearest
Genes (15): COBLL1, GCK, GIPR, ZPR1, CDKAL1, TCF7L2, ABCC8, GCKR, ANK1, CLEC14A, CAMK2B, MTNR1B, GRB10, IGF2BP2, VPS13C
